Source: Rummagene, which extracts columns of genes from supplementary tables. Genes are given as human symbols even where the study used another organism, and not in the table's order.

Genes (111): ABHD11, ACTB, AHR, ANLN, AP5Z1, BAZ1B, BRAF, BUD31, BZW2, CAPZA2, CASP2, CDK6, CHLSN, CLDN15, CLIP2, CNOT4, COA1, COPS6, CPSF4, CYCS, CYP3A5, DBNL, DDX56, EZH2, FASTKD4, FBXL18, FIS1, FSCN1, GATAD1, GIMAP1, GPC2, GPR146, GPR85, HGF, HOXA5, HUS1, INHBA, INTS1, ITGB8, KBTBD2, KCNH2, KMT2C, KMT2E, LAT2, LRRC4, LUC7L2, MAFK, MALSU1, MCM7, MDH2, MEPCE, MICALL2, MOSPD3, MPLKIP, MRPS17, NCAPG2, NOM1, NUDCD3, NUP205, NUP42, PDIA4, PLOD3, PMPCB, PMS2, PNPLA8, POLR2J, POM121C, POP7, POR, POT1, PRKAG2, PSMA2, PSMG3, PSPH, PVRIG, RAC1, RBM48, RFC2, RHEB, RINT1, RNF32, RSBN1L, SBDS, SEC61G, SEPTIN7, SLC12A9, SMARCD3, SMURF1, SNX13, SNX8, STAG3, STK17A, SUN1, TAF6, TECPR1, TMEM60, TNPO3, TNRC18, TNS3, TRIM56, TRRAP, TSC22D4, URGCP, VPS41, YKT6, ZNF12, ZNF394, ZNF467, ZNF680, ZNF746, ZSCAN25
Column: BNEO_NEO-2024-000310-mmc1.xlsx-Sheet_1-List_of_all_Chromosome_7_genes_identified

Paper: PMC12067884
